Paper: PMC12864215
Gene lists read by software from the paper's tables and supplementary files (Rummagene). Names were converted to human gene symbols, whatever the organism studied; row order is not kept.

Column: 335_2026_Article_10203.nxml-Table_2-Chromosome
Genes (6): CHMP4C MAP1B PGBD5 RALY SLC38A10 ZNF507

Column: 335_2026_10203_MOESM1_ESM.docx-0-Nearest_Gene
Genes (101): ACACA ADCY8 ADGRG7 AGTR1 AIFM2 APBA1 ARL6 ASB7 ASIC2 AZIN2 CDCA7 CDK18 CEP68 CNTNAP2 COL6A3 CSMD2 CYLD DAGLA DCDC2 DIAPH3 DLG2 DOCK10 DPYD DRC11 EED EIF3E FAM204A FASLG FOXN3 FURIN GAREM2 GDF6 GSC GTSE1 GUCY1A1 HACL2 HELZ HRG IL26 IL6ST KCND3 KCNK10 KDR KIAA1217 KIAA1328 KIRREL3 KLHL29 LAX1 LPP LRATD2 MAK MAP7 MERTK NAMPT OLIG2 OPCML OSBPL11 OXA1L PDE3B PDE4DIP PDGFC PLCXD2 PLEKHH3 PLPP7 PPP1R1B PRKCQ PRKG1 PRR5L RBFOX3 REN RGS17 RNF146 RNF213 RNFT2 RTN4RL1 RXYLT1 SHANK2 SHH SLC43A3 SMAD1 SMARCAL1 SMC5 SNX16 SPATA17 SS18 STRA8 SUGCT TBC1D22A TBCA TBK1 TERF2IP TMEM130 TPP2 TRAPPC5 TTLL11 UTP11 UTRN VAPA WDR1 ZNF10 ZSWIM4
